Source: Rummagene, which extracts columns of genes from supplementary tables. Genes are given as human symbols even where the study used another organism, and not in the table's order.

Genes (19): ANG, ARHGEF28, ATXN2, C9orf72, CHCHD10, CHMP2B, EWSR1, MATR3, NEFH, OPTN, PFN1, SOD1, SQSTM1, TAF15, TARDBP, TBK1, TUBA4A, UBQLN2, VCP
Column: fnmol-17-1417961.nxml-Table_1-Gene

Paper: PMC11405384
